Paper: PMC6075738 (part 12 of 18)
Gene lists read by software from the paper's tables and supplementary files (Rummagene). Names were converted to human gene symbols, whatever the organism studied; row order is not kept.

Column: NIHMS977848-supplement-6.xlsx-YolkSac_to_OtherNoMixed-Unnamed_1
Caption: we defined a ranked series of miRNAs that distinguish seminoma, EC, and other NSGCTs (**Table S5**)
Genes (1389): AADAT ABCC6 ABCG8 ABTB2 ACAA1 ACAA2 ACKR3 ACOX2 ACSS3 ACTA1 ACY1 ACY3 ADAMTS18 ADAMTS7 ADAMTS9 ADCY2 ADCY5 ADCY6 ADGRB2 ADGRF4 ADGRG7 ADGRL2 ADH6 ADM ADRA2B AFMID AFP AGBL5 AGMAT AGPAT1 AGPAT3 AGRN AGT AGXT AGXT2 AHSG AJAP1 AJUBA AKR1D1 ALAS2 ALB ALCAM ALDH1B1 ALPI ALPK2 ALPK3 AMBP AMER1 AMER3 AMHR2 AMIGO3 AMN AMOT AMOTL1 AMOTL2 AMT ANG ANGPT2 ANGPTL3 ANKFN1 ANKMY2 ANKRD1 ANKRD6 ANKS4B ANPEP ANXA8L1 ANXA9 AP1S2 APBB1 APCDD1L APEH APLN APOA1 APOA2 APOA4 APOB APOC3 APOLD1 APOM APPL1 AQP10 AQP7 ARFIP2 ARG1 ARHGAP24 ARHGAP26 ARHGAP39 ARHGEF17 ARHGEF39 ARID3A ARID3C ARL14 ARL16 ARMC7 ARNT2 ARSL AS3MT ASGR1 ASGR2 ASL ASPG ATOH1 ATP10B ATP1A2 ATP9A ATXN7L3B AUTS2 B3GALNT1 B3GALT1 B4GALNT3 B4GALT2 B4GALT4 BAHCC1 BAP1 BARHL2 BCAM BCAR3 BCL7C BCL9L BCO1 BCORL1 BDH1 BDKRB2 BEST2 BEST4 BEX1 BEX3 BEX5 BMP2 BMP4 BMP5 BMP7 BMPER BRCC3 BTBD19 C11orf52 C11orf86 C1RL C1orf105 C1orf116 C1orf198 C1orf21 C1orf210 C1orf226 C20orf96 C21orf58 C2orf15 C2orf72 C4orf46 C5 C8B C8orf58 CA14 CA4 CABLES2 CACFD1 CACHD1 CACNA2D4 CACNG4 CADM1 CADPS CALCR CALM3 CAMK2N1 CAMKMT CAMSAP3 CAP2 CAPN1 CAPN7 CAPN9 CASK CASP6 CAVIN4 CBFB CBS CBX5 CCBE1 CCDC141 CCDC142 CCDC177 CCDC183 CCDC34 CCDC40 CCDC51 CCDC68 CCDC81 CCDC85C CCK CCKBR CCL15 CCND1 CCNG1 CCNJL CD177 CD24 CD99 CDC20B CDH13 CDH24 CDH6 CDHR2 CDHR5 CDK1 CDX2 CELF4 CEMIP2 CENPI CEP170B CEP70 CER1 CFC1B CFTR CGN CHDH CHID1 CHKA CHLSN CHMP4C CHRD CHST13 CHST3 CHST9 CITED2 CKAP4 CKB CKM CLCF1 CLCN2 CLCNKB CLDN1 CLDN18 CLDN19 CLDN2 CLDN3 CLDN4 CLGN CLNS1A CLSTN3 CLVS2 CMTM8 CNGA4 CNN3 CNTNAP2 COCH COL18A1 COL21A1 COL26A1 COL27A1 COL28A1 COL2A1 COL4A5 COL4A6 COL9A2 COLEC10 COLEC12 COMMD2 CPB2 CPN1 CPN2 CPNE1 CPNE4 CPNE6 CPZ CRABP2 CRB2 CRB3 CREB3L3 CRELD1 CRIPTO CRIPTO3 CRX CRYBA1 CRYBG2 CRYGN CSKMT CST1 CST2 CST4 CSTPP1 CTF1 CTNNA1 CTNNB1 CTNNBIP1 CTPS2 CTSE CTSV CTTNBP2 CUBN CUL5 CX3CL1 CXXC4 CYB5A CYP24A1 CYP26A1 CYP2W1 CYP4F3 CYREN CYTL1 DAB1 DAG1 DAP DBN1 DBNDD1 DCDC2 DDAH2 DDC DEK DENND11 DENND2A DEPDC1 DEPDC1B DGKB DGKK DHCR7 DHRS11 DIAPH3 DIO1 DIO3 DKK1 DKK4 DLEC1 DLL4 DLX5 DMBX1 DMKN DMTN DNAAF19 DNAAF5 DNAH2 DNALI1 DOK4 DPEP1 DPP4 DRC11 DRC8 DRD2 DSC2 DSCAM DSCAML1 DSEL DTNA DUSP15 DUSP4 DUSP6 DUSP9 DYNC1I1 DYNLT5 E2F8 EBF4 EDARADD EEPD1 EFEMP2 EFHD1 EFNA1 EFNA5 EFNB1 EFS EGFLAM EHHADH EHMT2 EIF1B ELAC1 ELOVL2 EMID1 EMILIN3 EML1 ENPEP ENPP7 ENTPD3 EOMES EPHA2 EPHA3 EPHA4 EPHB2 EPHX2 EPOR EPS8L2 EPS8L3 ERBB2 ERBB4 ERF ERGIC1 ERRFI1 ESM1 ETFA ETNPPL ETS2 EVX1 EXOC3L4 EXT1 EXT2 EXTL2 EYA2 F10 F2 F3 F7 FAAH2 FABP1 FADS1 FADS2 FADS6 FAM111B FAM131C FAM167A FAM174B FAM181B FAM184A FAM3B FAM89A FARP1 FAT3 FBLN2 FBLN7 FBN2 FBXO17 FERMT2 FGA FGB FGF17 FGF20 FGF3 FGF8 FGG FIGNL2 FJX1 FKBP10 FLOT2 FLRT2 FLRT3 FLT1 FMO5 FMOD FN1 FOLH1 FOLR1 FOLR3 FOXA1 FOXA2 FOXA3 FOXC1 FOXC2 FOXF1 FOXF2 FOXI2 FOXJ1 FOXL1 FOXM1 FOXP4 FOXQ1 FRAS1 FREM1 FREM2 FRMD4A FRMPD2 FRZB FSCN1 FSHR FST FTCD FUCA2 FUT2 FYB2 FZD2 FZD4 FZD5 FZD7 GABRA4 GABRP GAD1 GADD45A GALE GALNT5 GAMT GAP43 GATA3 GATA6 GATAD1 GBA2 GFI1B GHR GIPR GJA1 GJB1 GJB4 GJC3 GLT1D1 GLYATL1 GLYCTK GNAI1 GNAS GNB3 GNG2 GNPDA1 GNPNAT1 GNRH2 GOLT1A GORASP1 GPC3 GPC4 GPC6 GPD1 GPHN GPN2 GPR162 GPR35 GPR37 GPR78 GPRIN2 GPSM1 GPSM2 GPX8 GREB1 GREB1L GRHL2 GRHL3 GRIA3 GRIK3 GRIN2B GRIP1 GRK1 GRM3 GRP GRPR GSC GSE1 GSTA2 GTF2IRD1 GUCA2A GULP1 GYG2 H1-0 HABP2 HAL HAPLN1 HAS2 HAVCR1 HBG1 HBG2 HCN3 HDAC11 HDAC8 HDGF HDHD3 HES1 HGD HGFAC HHIP HIP1 HIPK2 HMGA2 HMGCS2 HMGN1 HMGN2 HMGN3 HNF1A HNF1B HNF4A HNF4G HOGA1 HOOK2 HOXA10 HOXA11 HOXB6 HOXC5 HOXD12 HP HPGD HPN HPR HPX HRC HS2ST1 HS6ST1 HS6ST2 HSD11B2 HSD17B14 HSD17B2 HSD17B7 HTR1E HTR2C IBSP ID1 ID2 ID3 IFRD2 IFT54 IFT70A IGDCC3 IGDCC4 IGF2BP3 IGFALS IGFBP3 IGSF11 IGSF9 IHH IL17RB IL17RC IL17RD IL17RE IMMP1L INAVA INF2 INSRR IP6K3 IRX3 ISL1 ISM1 ISX ITGA3 ITGA5 ITGB6 ITGB8 ITIH1 ITIH2 ITIH4 ITLN2 ITPRID1 IVNS1ABP JADE3 JPH1 JPH2 KALRN KAZALD1 KCNA5 KCNF1 KCNG1 KCNH8 KCNJ13 KCNJ16 KCNJ3 KCNK1 KCNK12 KCNK5 KCNV1 KCP KCTD14 KDELR1 KEL KHDRBS1 KIAA1217 KIF12 KIF13B KIF26B KIF4A KIF4B KITLG KLC4 KLF15 KLHDC7A KLHL14 KLHL22 KRT17 KRT18 KRT19 KRT222 KRT8 KRTAP5-9 LAMB1 LBX2 LCN15 LCTL LEFTY1 LEFTY2 LGI1 LGR4 LGR5 LGSN LHFPL1 LHX1 LIPC LIPG LMNTD1 LMO3 LMO7 LMOD2 LMTK1 LMX1A LOX LOXL4 LPGAT1 LPIN3 LRIG3 LRIT3 LRP2 LRP5 LRRC1 LRRC2 LRRC24 LRRC3 LRRN1 LRRN4 LRRTM1 LRTM1 LSAMP LTBP1 LY6G6C LYNX1 LYPD6 LYPD6B LZTS2 MAB21L2 MAB21L3 MAB21L4 MACIR MACROD1 MAGED1 MAGED2 MAGED4B MAGEH1 MAGI1 MAL2 MAML3 MAP10 MAP2K6 MAPK10 MARCKS MARCKSL1 MARVELD3 MASP1 MATN3 MB MBNL3 MCC MCF2L MCF2L2 MCFD2 MDK MEAK7 MED12 MEGF10 MEGF8 MEIS1 MEIS2 MEIS3 MET METAP2 METTL15 METTL6 MFAP2 MFGE8 MFSD6L MGST2 MID1 MINPP1 MISO1 MLF2 MLXIPL MMP10 MMP13 MOGAT3 MPST MPZL2 MRC2 MRPL51 MSI1 MST1 MSX1 MTA2 MTARC1 MTTP MUC6 MUSTN1 MYEF2 MYH10 MYL3 MYL4 MYL7 MYO3A MYO3B MYORG MYOZ3 MYRF NAT8 NAV2 NAXE NCAPD2 NDNF NECAB2 NECTIN1 NECTIN2 NECTIN3 NEDD4L NEK2 NET1 NGF NHERF1 NHERF4 NHSL3 NICN1 NID1 NINL NIPSNAP1 NKX2-3 NKX2-5 NKX2-8 NKX3-2 NOG NOL4L NOTCH3 NOTUM NPC1L1 NPNT NPPB NPR2 NPY NQO1 NQO2 NR0B2 NR1I2 NRAS NREP NRG1 NRIP2 NRP2 NRXN3 NSMCE4A NT5DC2 NTF3 NTM NTN1 NTN4 NTRK1 NTS NTSR1 NUAK1 NUCKS1 NUP210 NUP62CL NXF2B NXN NYNRIN OBI1 OBSL1 OCIAD2 ODAD2 ODC1 OIT3 ONECUT1 ONECUT2 OR10A3 OR51E1 OSBP2 OSBPL10 OSR1 OTX1 OTX2 OVOL1 OXER1 OXSR1 P2RY1 P3H2 P3H3 P3H4 PAEP PAH PAM PAMR1 PANK1 PAPSS1 PAQR5 PAQR6 PAQR9 PARVA PAX1 PAX2 PAX3 PAX6 PAX7 PAX9 PC PCBD1 PCBP4 PCDH10 PCDH12 PCDH7 PCDH8 PCDHA5 PCDHA8 PCDHA9 PCDHB10 PCDHB5 PCDHB6 PCDHB8 PCID2 PCNP PCSK2 PCTP PCYT2 PDE11A PDE6A PDE6B PDE9A PDGFD PDX1 PDZK1 PDZRN3 PERP PEX13 PFN2 PFN4 PGA3 PGAP1 PGCKA1 PGF PGRMC1 PHETA1 PHF21B PHLDA1 PHLDB2 PHYHD1 PIDD1 PIERCE1 PIGF PIGQ PIGU PIK3C2G PIMREG PITX1 PITX2 PJA1 PKDCC PKHD1 PKIB PKIG PKLR PKN3 PKP2 PKP4 PLA2G12B PLCD1 PLCH1 PLCXD3 PLEKHA6 PLEKHB1 PLEKHG2 PLEKHG6 PLK2 PLPP3 PLPPR1 PLPPR5 PLXNA1 PLXNA3 PLXNB1 PMEL PNPLA1 PODXL POFUT2 POLA2 POLR2G POU4F3 PPARGC1A PPFIBP2 PPP1R16A PPP1R26 PPP1R3F PPT2 PRAG1 PRAP1 PRDM16 PRDM5 PRDX6 PRELID2 PRH1 PRKAR1B PRKD1 PROC PRODH2 PROKR1 PROX1 PROZ PRR15L PRRG2 PRSS1 PRSS22 PRSS33 PRSS8 PRTFDC1 PRTG PTCHD4 PTGR1 PTK6 PTMS PTPN13 PTPRK PXMP2 PXYLP1 RAB17 RAB25 RAB38 RABL3 RABL6 RAD51AP1 RADIL RALGPS2 RAP2C RASSF10 RASSF6 RASSF7 RASSF8 RBBP7 RBBP8NL RBM15B RBP4 RCN2 RGL2 RGL3 RGN RHBG RHO RHOD RHOU RIC8A RIPPLY3 RIT2 RND1 RNF128 RNF152 RNF208 ROR1 ROR2 RPH3AL RS1 RSPO2 RTKN RTL8A RTL8B RTL8C RWDD3 RXRA S100A14 S100A16 S1PR3 SACK1E SACM1L SALL1 SAMD14 SARDH SATB2 SBK2 SCARB1 SCARF2 SCCPDH SCGN SCLY SCMH1 SCOC SCRN2 SCTR SDC4 SDK1 SEC13 SEC14L2 SELENBP1 SEMA3B SEMA3D SEMA3E SEMA3F SEMA5B SEMA6D SERHL2 SERPINA1 SERPINA10 SERPINA6 SERPINC1 SERPIND1 SERPINE2 SERPINF2 SEZ6L SFRP1 SFRP5 SFT2D3 SFXN1 SGIP1 SGK2 SH3D19 SH3RF1 SH3RF2 SHANK2 SHBG SHF SHISA2 SHISA6 SIMC1 SIX3 SKIDA1 SLC10A1 SLC12A7 SLC12A8 SLC13A2 SLC13A3 SLC13A4 SLC13A5 SLC16A1 SLC16A13 SLC17A2 SLC17A4 SLC19A2 SLC1A1 SLC1A7 SLC22A2 SLC22A23 SLC22A3 SLC22A7 SLC22A8 SLC23A1 SLC25A10 SLC25A15 SLC25A18 SLC25A20 SLC26A1 SLC27A2 SLC27A6 SLC28A2 SLC29A4 SLC2A3 SLC2A4RG SLC30A9 SLC33A2 SLC34A3 SLC35F3 SLC35F4 SLC37A4 SLC38A12 SLC38A3 SLC38A4 SLC39A14 SLC39A2 SLC39A5 SLC3A1 SLC44A3 SLC44A4 SLC44A5 SLC46A1 SLC4A2 SLC4A4 SLC5A12 SLC5A2 SLC5A8 SLC5A9 SLC6A13 SLC6A19 SLC6A4 SLC7A14 SLC7A5 SLC7A9 SLCO1C1 SLCO2A1 SLIT3 SLN SMAD4 SMAD6 SMAD7 SMARCA1 SMIM24 SMO SMPD1 SMPX SMTNL2 SNCAIP SNX15 SNX7 SOCS3 SORBS2 SORCS1 SORCS3 SOWAHA SOWAHB SOX10 SOX11 SOX21 SP5 SP6 SPAG16 SPART SPATA2L SPATS2L SPDEF SPHK2 SPIN2A SPIN2B SPIN4 SPINK1 SPMIP5 SPOCK1 SPOCK3 SPRY2 SPTBN5 SPTLC3 SPTSSB SRARP SRC SRP9 SSBP3 SSC4D SSH3 SSTR2 ST14 ST3GAL6 ST6GAL2 ST8SIA2 ST8SIA3 STARD10 STC1 STK26 STT3A SULT1C4 SULT1E1 SV2A SYNDIG1 SYNDIG1L SYNE4 SYNJ2 SYT17 SYT4 SYT6 TAC4 TADA3 TAFA2 TAFA4 TAL2 TAS2R14 TAS2R20 TBC1D13 TBC1D16 TBL1Y TBR1 TBX2 TBX20 TBX3 TCEA2 TCEA3 TCEAL8 TCEAL9 TCF7L1 TCF7L2 TEAD3 TEKT2 TENM4 TESC TF TFG TFPI THPO THRB THSD7B TIGD3 TK1 TLCD3A TLCD4 TLE2 TLX1 TM4SF18 TM4SF4 TM6SF2 TM7SF2 TMC4 TMCO1 TMEFF1 TMEM100 TMEM107 TMEM115 TMEM125 TMEM135 TMEM141 TMEM184A TMEM185A TMEM190 TMEM198 TMEM216 TMEM229A TMEM256 TMEM35A TMEM37 TMEM59L TMEM82 TMEM88 TMEM92 TMEM98 TMLHE TMPRSS2 TMPRSS6 TMT1B TMTC1 TNFRSF10B TNFRSF11A TNFSF11 TNFSF4 TNIK TNK1 TNNC1 TNNI1 TOP2B TOX3 TP53I3 TPBG TPPP3 TRDN TREH TRIM10 TRIM15 TRIM67 TRIP6 TRNT1 TRPA1 TRPC4 TRPM5 TRPV6 TSEN15 TSKU TSPAN11 TSPAN12 TSPAN3 TTC38 TTN TTR TUBB2A TYMS UBE2E1 UBQLN2 UCP1 UGDH UGGT2 UGT3A1 UHRF1 UNC13C UNC5B UNC93A UPB1 UPF3B UPK1B UPK2 UPK3A USB1 USH2A USP2 USP27X VANGL1 VAT1L VBP1 VCAN VEGFA VEPH1 VEZT VIL1 VIPR1 VLDLR VSTM2L VTCN1 VTN VWCE WDR86 WEE2 WFDC2 WFIKKN1 WLS WNT11 WNT16 WNT5A WWOX XKR8 XPNPEP1 XPNPEP2 YAP1 ZBTB12 ZBTB22 ZBTB33 ZC3H12B ZC4H2 ZCCHC12 ZCCHC3 ZDHHC2 ZFPM1 ZIC2 ZIC3 ZIC5 ZKSCAN7 ZMPSTE24 ZNF219 ZNF22 ZNF445 ZNF48 ZNF513 ZNF620 ZNF629 ZNF740 ZNF768 ZNF792 ZW10

Column: NIHMS977848-supplement-6.xlsx-YolkSac_to_OtherNoMixed-Unnamed_11
Caption: we defined a ranked series of miRNAs that distinguish seminoma, EC, and other NSGCTs (**Table S5**)
Genes (1106): A4GALT AARD ABCA3 ABCA9 ABCB1 ABCB5 ABCB8 ABCC10 ABCD2 ACAP1 ACE ACER2 ACKR1 ACOT12 ACOXL ACSL4 ACSL6 ACTG2 ADAM23 ADAMTS17 ADAMTSL3 ADCY1 ADD2 ADGRB1 ADGRL1 ADISSP ADRA2C ADTRP AFAP1 AFAP1L1 AGAP2 AK5 AKAP1 AKAP12 AKNA ALKAL2 ALOX12 ALPG ALPL ALPP AMPD1 ANAPC4 ANKRD2 ANKRD22 ANKRD24 ANKRD29 ANKRD34B ANKRD35 ANKRD37 ANKRD55 AOC2 AOC3 AP3M2 APOL3 APOL6 AQP6 AQR ARAP2 ARFGEF1 ARHGAP15 ARHGAP9 ARHGEF10 ARHGEF33 ARID5A ARID5B ARRDC2 ASB2 ASIC3 ASPA ASPHD2 ATCAY ATG5 ATOSB ATP1A3 ATP2A3 ATP4A ATP6V0A4 ATP6V1B1 ATP6V1C1 ATP8A1 ATP8B3 ATXN3 AWAT2 AXDND1 B4GALNT1 BAG2 BAG3 BAHD1 BATF3 BCL3 BEND3 BEND4 BEND6 BFAR BFSP2 BIN2 BLK BLOC1S3 BNC1 BNC2 BST1 BTBD18 BTLA BUD23 C10orf67 C15orf61 C16orf54 C17orf67 C5orf58 C6orf136 C8orf76 C9orf43 CA13 CABP7 CABYR CACNA1B CACNB3 CALHM6 CAMK4 CAMP CASP10 CASP8 CATSPERG CATSPERT CBFA2T2 CC2D2B CCDC110 CCDC112 CCDC117 CCDC144A CCDC171 CCDC62 CCDC69 CCL19 CCL21 CCL24 CCL5 CCNDBP1 CCNI2 CCPG1 CCR2 CCR5 CD19 CD1D CD2 CD226 CD247 CD27 CD300LF CD37 CD38 CD3D CD3E CD40LG CD47 CD48 CD5 CD52 CD53 CD55 CD6 CD69 CD72 CD79A CD83 CD8A CD96 CDC42EP4 CDC42SE2 CDK2AP1 CDX1 CELA1 CEP152 CEP85L CFAP251 CFAP58 CFAP96 CHI3L2 CHKB CHODL CHPT1 CHRNA3 CHRNA5 CHRNB4 CHST2 CKMT1A CKMT1B CLEC12A CLEC9A CNGA1 CNR2 CNTNAP3 COL17A1 COL6A6 CORO1A COX6B2 COX8C CPEB1 CPEB3 CPNE9 CPT1A CPXM2 CR2 CRHR1 CRTAM CSMD1 CST7 CTLA4 CTSW CXCL9 CXCR3 CXCR5 CXCR6 CYP20A1 CYP2E1 CYP2F1 CYP2S1 CYP4F22 CYTIP DAPP1 DAZL DCAF12L1 DCAF4L1 DCAF4L2 DCAF8L1 DCANP1 DCLK3 DDIT4 DDIT4L DDX3Y DDX4 DDX43 DENND2D DENND3 DENND4A DERL1 DGKD DGKE DGKH DHDH DKKL1 DLK2 DMRT1 DNAH10 DNAH8 DNAJA2 DNAJA4 DNAJC25 DNAJC5B DNASE1L3 DND1 DOC2A DOCK11 DOCK4 DOK3 DPEP2 DPF1 DPPA5 DTHD1 DYNAP ECPAS EEIG2 EFEMP1 EFR3A EGR2 EHD4 EID3 ELAVL2 ELL ELOVL3 ELOVL4 EMB EML6 ENHO EPHA10 ERI1 ERICH5 ERMARD ESR2 ESX1 ETV1 ETV7 EVI2B EXD1 FAIM2 FAM124B FAM162B FAM177B FAM222B FAM43B FAM53A FARSB FASLG FAXC FBLN5 FBXL16 FBXL20 FBXO15 FBXO32 FBXO36 FBXO43 FCER2 FCHO1 FCMR FCRL1 FCRL2 FCRL3 FCRL6 FCRLA FDFT1 FER FGD3 FGD4 FGL2 FHL3 FILIP1 FKBP11 FKBP6 FMN1 FMO2 FMO3 FOXE3 FOXN2 FOXR1 FRAT1 FRMD5 FRMD6 FRMPD1 FTHL17 FUCA1 FYB1 GAB3 GABRQ GALNT6 GARIN1A GARIN1B GBA3 GBP2 GBP5 GCA GCAT GCOM1 GDPD4 GDPGP1 GFI1 GFOD1 GIMAP2 GIMAP7 GIP GJA10 GJA3 GK GKAP1 GLB1L3 GMPR GNA14 GNAL GNAO1 GNB5 GNPTAB GOLGA6L1 GOLGA6L6 GPAT4 GPBP1L1 GPNMB GPR12 GPR137B GPR153 GPR171 GPR174 GPR18 GPR45 GPR68 GPR82 GRIN3A GRM2 GTF2E2 GTSF1 GTSF1L GYS2 GZMA GZMB GZMH GZMK GZMM H1-2 H2AC16 H2AC6 H2BC11 H2BC12 H2BC18 H3C4 H4C8 HCAR2 HCAR3 HCN2 HCN4 HCST HDAC9 HDGFL1 HECA HENMT1 HERC5 HES2 HLA-DOB HLA-F HLA-G HLF HOMER2 HORMAD1 HRK HS3ST4 HSF5 HTR6 HUS1 HYKK ICOS IFI16 IFI27 IFIH1 IFNG IFT172 IKZF1 IKZF3 IL10RA IL12B IL12RB1 IL12RB2 IL16 IL18RAP IL19 IL21R IL2RB IL33 IL6R IMPA1 INA INO80 INPP5D INSIG1 INTS8 IPCEF1 IQCF1 IQUB IRF4 IRX4 IRX6 ITGA2B ITGAD ITGAL ITGAX ITGB7 ITK JADE2 JAG2 JCHAIN KANK3 KASH5 KCNA2 KCNA3 KCNG3 KCNJ12 KCNK13 KCNK6 KCNS1 KDM7A KHDC1L KHDC3L KIAA0513 KIF17 KIF25 KIF5A KIR2DL4 KIZ KLF4 KLF9 KLHDC7B KLHL10 KLHL18 KLHL21 KLHL35 KLK13 KLK2 KLK5 KLK8 KLRB1 KLRG2 KLRK1 KMT2C KRT36 KSR2 L3MBTL2 LACTB LANCL2 LARP1B LARP6 LAX1 LDHC LDLRAP1 LHX6 LIAS LILRB1 LIM2 LIMK2 LINS1 LMBR1L LMO2 LOC728743 LPCAT4 LPIN1 LPO LSM1 LSP1 LTA LURAP1 LUZP4 LY75 LY9 LYSMD2 LYST LZTS1 M1AP MAEL MAG MAGEB1 MAGEB2 MAGEC3 MAN1C1 MAP1A MAP3K5 MAP4K1 MAPK11 MARF1 MAST2 MATK MBOAT1 MBP MCL1 MCMDC2 MCOLN2 MED15 MED26 MEF2D MEI1 MEIOB METTL8 MFSD2A MGAM MGAT5B MICB MINDY2 MKRN1 MLNR MLXIP MMP24 MMP25 MNMIP1 MOB1B MOCS2 MPC1 MPEG1 MPO MPP3 MROH8 MS4A1 MSC MTCL1 MTFR1 MTMR10 MTMR3 MTMR9 MTO1 MTUS2 MUC21 MVP MX1 MYB MYBL1 MYH15 MYO16 MYO1G MYO5A NAA11 NABP1 NACAD NALCN NANOG NANOS3 NBAS NBN NCAN NCF1 NCKAP1L NCR3 NDUFAB1 NDUFB9 NEFH NEIL2 NEK5 NETO2 NEURL1 NFE2 NFKB2 NGEF NIBAN3 NIPA2 NKG7 NKX6-3 NLRC3 NLRC5 NLRP14 NLRP6 NLRP9 NPAS1 NPBWR1 NPTX2 NR1H2 NRG3 NRIP3 NRXN2 NSG1 NSMAF NTRK3 NUDT11 NUTM1 NUTM2F OAS1 OAZ3 OGDHL OOEP OPRK1 OR2B6 OR7E24 OSBPL3 OSMR OTOA OTUD4 OTUD6A OTUD7A OXT P2RX2 P2RX5 P2RY10 PADI2 PAGE2B PALB2 PALM3 PARN PARP12 PARP15 PARP8 PATL2 PAX4 PAX5 PBX4 PCED1B PCLO PCSK1N PCYOX1L PDCD1 PDCL2 PDE4A PDP1 PDPN PFKFB2 PGBD4 PGR PHF7 PHLDA3 PHTF2 PIAS3 PIK3CD PIK3CG PIK3IP1 PIM2 PIM3 PINK1 PIP4K2A PIWIL1 PIWIL2 PIWIL4 PKD1L2 PLA2G2D PLA2G4F PLA2G5 PLAC8 PLBD1 PLCD4 PLD4 PLD6 PLEKHA2 PLEKHG4 PLEKHO2 PLK5 PLP1 PLPPR2 PNKD PNLDC1 PNMT POLR2K POLR3G POPDC3 POU2F2 POU5F1 POU5F1B POU6F1 PPARD PPARGC1B PPM1E PPP1R14C PPP1R16B PPP1R2C PPP1R3B PPP2R5B PPP3CC PPP4R4 PRAME PRDM13 PRELP PRF1 PRKACG PRKAR2B PRKCB PRKCG PRR19 PRR23A PRRT4 PRSS12 PRSS21 PRSS41 PRSS53 PRUNE2 PSORS1C1 PSORS1C2 PTCRA PTH2R PTPN12 PTPN22 PTPN3 PTPN7 PTPRC PTPRCAP PXDNL PYCARD PYGB PYHIN1 PYY RAB20 RAB29 RAB2A RAB36 RAB3A RAB3GAP1 RAB6B RAB6C RABAC1 RABGAP1L RAD51AP2 RAPH1 RASAL3 RASD1 RASGEF1A RASGRP2 RASGRP4 RASL10A RASL11A RASSF5 RB1CC1 RBBP9 RBM15 RBM38 RBM46 RBM48 RBMXL2 RBMXL3 RBPJ RBPMS RCC2 REC114 REC8 REDIC1 REM1 RET RFPL1 RFPL4A RFPL4B RGS10 RGS20 RHEBL1 RHEX RIMS4 RMND1 RNASE10 RNASET2 RNF113B RNF17 RNF19A RNF39 RORC RP1 RPGRIP1 RPL10L RPL3L RPP25 RPP40 RPRM RPRML RPS20 RPS6KA5 RPUSD2 RRAD RRP12 RSPH10B2 RSU1 RTBDN RTP3 RUBCN RUNDC3B RUNX3 RYR1 RYR2 S1PR4 SACS SAMD13 SAMHD1 SASH3 SCGB3A2 SCIMP SCML4 SCN3A SCPEP1 SDCBP SDR16C5 SEC63 SELL SELP SEMA4A SEPSECS SETDB2 SFR1 SGK3 SH2B2 SH2D1A SH2D5 SH3BP1 SH3GL2 SH3GL3 SHCBP1 SHD SHE SHFL SIAH1 SIAH3 SIDT1 SIGLEC8 SIRPB1 SIRPG SIT1 SIX4 SKAP2 SLAIN2 SLAMF1 SLAMF6 SLAMF7 SLC12A3 SLC12A6 SLC16A10 SLC17A7 SLC23A2 SLC24A4 SLC25A12 SLC25A16 SLC25A35 SLC26A3 SLC28A3 SLC43A1 SLC45A4 SLC4A11 SLC4A8 SLC5A7 SLC66A3 SLC6A11 SLC7A4 SLC8A2 SLCO4C1 SLFN12L SMARCA2 SMIM29 SNAPC1 SNCB SNORC SNPH SNX16 SNX20 SNX31 SOCS4 SOWAHD SOX15 SOX30 SPATA22 SPATA31A1 SPATA31A3 SPATA31E1 SPDYC SPECC1 SPEN SPESP1 SPIC SPINK2 SPMIP9 SPN SPOCK2 SPTBN4 SPZ1 SREBF1 SRGAP1 SRM SSX2 ST6GALNAC1 ST8SIA5 ST8SIA6 STAC2 STAC3 STARD8 STEAP4 STK10 STOM STX11 SUGCT SULT4A1 SUN3 SUSD2 SWSAP1 SYBU SYCE1 SYCP2L SYCP3 SYN2 SYN3 SYNE2 SYNGR3 SYT14 SYT2 SYT3 SYTL3 SYTL4 TAF4B TANC2 TAP2 TARP TATDN3 TBC1D1 TBC1D10C TBC1D14 TBC1D8 TBCD TBPL2 TBX21 TC2N TCAP TCERG1L TCL1A TCL1B TCP1 TCP11 TDRD1 TDRD10 TDRD12 TDRD6 TDRD9 TDRKH TEC TENM1 TENT4B TENT5B TENT5C TERB1 TESPA1 TEX11 TEX14 TEX2 TFAP2C TFCP2L1 TFDP3 THEMIS TIGIT TINCR TLK1 TLL2 TMC1 TMC8 TMCC2 TMEM108 TMEM131L TMEM145 TMEM87A TMX4 TNFRSF25 TNK2 TNNI3K TNRC6C TOPAZ1 TOX TOX2 TPD52 TPTE2 TRAF3IP3 TRAK2 TRAM2 TRANK1 TRAT1 TREML2 TRIM2 TRIM22 TRIM58 TRIM6 TRPC5 TRPM6 TSACC TSBP1 TSHR TSKS TSPY2 TSPY4 TSPYL6 TTC24 TTYH1 TUBA3D TUBA3E TXNDC15 TYW1B UACA UBASH3A UBE2Q2 UBR1 UBXN8 UNC45B USP31 USP45 USP6 UTF1 UTS2B VARS1 VAV1 VCPIP1 VCY VENTX VSIG10 WAS WDR47 WDR62 WDR87 WIPF3 WNT8A WRN XKR9 ZAN ZBP1 ZBTB18 ZBTB2 ZBTB21 ZBTB24 ZBTB32 ZCCHC2 ZCWPW1 ZFP3 ZFYVE19 ZHX3 ZNF10 ZNF100 ZNF106 ZNF17 ZNF208 ZNF273 ZNF296 ZNF318 ZNF335 ZNF341 ZNF438 ZNF451 ZNF483 ZNF485 ZNF486 ZNF490 ZNF492 ZNF534 ZNF540 ZNF560 ZNF566 ZNF571 ZNF575 ZNF578 ZNF654 ZNF676 ZNF684 ZNF705A ZNF705D ZNF716 ZNF721 ZNF727 ZNF766 ZNF770 ZNF831 ZNF875 ZNF98 ZNF99

Column: NIHMS977848-supplement-6.xlsx-YolkSac_to_OtherNoMixed-Unnamed_22; NIHMS977848-supplement-6.xlsx-YolkSac_to_OtherNoMixed-Unnamed_369
Caption: we defined a ranked series of miRNAs that distinguish seminoma, EC, and other NSGCTs (**Table S5**)
Genes (1117): AADAT ABCC6 ABCG8 ABTB2 ACKR3 ACOX2 ACSS3 ACTA1 ACY1 ACY3 ADAMTS18 ADAMTS7 ADAMTS9 ADCY2 ADCY6 ADGRB2 ADGRF4 ADGRL2 ADH6 ADM ADRA2B AFMID AFP AGMAT AGPAT3 AGRN AGT AGXT AGXT2 AHSG AJAP1 AJUBA AKR1D1 ALAS2 ALB ALCAM ALPI ALPK2 ALPK3 AMBP AMER1 AMER3 AMHR2 AMN AMOT AMOTL1 AMT ANG ANGPT2 ANGPTL3 ANKFN1 ANKMY2 ANKRD1 ANKRD6 ANKS4B ANPEP ANXA9 AP1S2 APBB1 APCDD1L APLN APOA1 APOA2 APOA4 APOB APOC3 APOLD1 APOM AQP10 AQP7 ARHGAP24 ARHGAP26 ARHGEF17 ARHGEF40 ARID3A ARID3C ARL14 ARNT2 ARSL AS3MT ASGR1 ASGR2 ASL ASPG ATOH1 ATP10B ATP1A2 ATP9A B3GALNT1 B3GALT1 B4GALNT3 B4GALT4 BAHCC1 BARHL2 BCAM BCL7C BCL9L BCO1 BCORL1 BDH1 BDKRB2 BEST2 BEST4 BEX1 BEX3 BEX5 BMP2 BMP4 BMP5 BMP7 BMPER BRCC3 BTBD19 C11orf52 C11orf86 C1RL C1orf105 C1orf198 C1orf21 C1orf210 C20orf96 C2orf15 C2orf72 C5 C8B CA14 CA4 CABLES2 CACHD1 CACNA2D4 CACNG4 CADM1 CADPS CALCR CAMK2N1 CAMKMT CAMSAP3 CAP2 CAPN1 CAPN9 CASK CASP6 CAVIN4 CBS CBX5 CCBE1 CCDC141 CCDC142 CCDC177 CCDC183 CCDC34 CCDC40 CCDC68 CCDC81 CCK CCKBR CCL15 CCND1 CCNG1 CCNJL CD177 CD24 CD99 CDC20B CDH13 CDH24 CDH6 CDHR2 CDX2 CELF4 CEP70 CER1 CFC1B CFTR CGN CHDH CHKA CHMP4C CHRD CHST13 CHST3 CHST9 CITED2 CKAP4 CKB CKM CLCF1 CLCN2 CLCNKB CLDN1 CLDN18 CLDN19 CLDN3 CLGN CLSTN3 CLVS2 CMTM8 CNGA4 CNN3 CNTNAP2 COCH COL18A1 COL21A1 COL26A1 COL27A1 COL28A1 COL2A1 COL4A5 COL4A6 COL9A2 COLEC10 COLEC12 CPB2 CPN1 CPN2 CPNE4 CPZ CRABP2 CRB2 CRB3 CREB3L3 CRIPTO3 CRX CRYBA1 CRYBG2 CRYGN CST1 CST2 CST4 CSTPP1 CTF1 CTNNB1 CTPS2 CTSE CTSV CTTNBP2 CUBN CX3CL1 CXXC4 CYP24A1 CYP26A1 CYP4F3 CYTL1 DAB1 DAG1 DBNDD1 DCDC2 DDAH2 DDC DENND11 DENND2A DGKB DGKK DHCR7 DIO1 DIO3 DKK1 DKK4 DLEC1 DLL4 DLX5 DMBX1 DMKN DMTN DNAAF19 DNAH2 DNALI1 DOK4 DPEP1 DPP4 DRC11 DRC8 DRD2 DSC2 DSCAM DSCAML1 DSEL DTNA DUSP15 DUSP4 DUSP6 DUSP9 DYNC1I1 DYNLT5 E2F8 EBF4 EDARADD EEPD1 EFEMP2 EFHD1 EFNA1 EFNA5 EFNB1 EFS EGFLAM EHHADH ELOVL2 EMID1 EMILIN3 ENPEP ENTPD3 EOMES EPHA2 EPHA3 EPHA4 EPHB2 EPHX2 EPOR EPS8L2 EPS8L3 ERBB4 ERLN ESM1 ETFA ETNPPL ETS2 EVX1 EXT1 EXT2 EYA2 F10 F2 F3 F7 FAAH2 FABP1 FADS1 FADS2 FADS6 FAM111B FAM131C FAM167A FAM174B FAM181B FAM184A FAM3B FAM89A FARP1 FAT3 FBLN2 FBLN7 FBN2 FBXO17 FERMT2 FGA FGB FGF17 FGF20 FGF3 FGF8 FGG FJX1 FKBP10 FLRT2 FLRT3 FLT1 FMO5 FMOD FN1 FOLH1 FOLR1 FOLR3 FOXA1 FOXA2 FOXA3 FOXC1 FOXC2 FOXF2 FOXI2 FOXJ1 FOXL1 FOXP4 FOXQ1 FRAS1 FREM1 FREM2 FRMD4A FRMPD2 FRZB FSCN1 FSHR FST FTCD FUT2 FYB2 FZD2 FZD4 FZD5 FZD7 GABRA4 GABRP GAD1 GADD45A GALE GAMT GAP43 GATA3 GATA6 GFI1B GHR GIPR GJA1 GJB1 GJB4 GJC3 GLT1D1 GLYATL1 GLYCTK GNAI1 GNB3 GNG2 GNPNAT1 GNRH2 GOLT1A GPC3 GPC4 GPC6 GPD1 GPR162 GPR35 GPR37 GPR78 GPRIN2 GPSM1 GPSM2 GPX8 GREB1 GREB1L GRHL2 GRHL3 GRIA3 GRIK3 GRIN2B GRIP1 GRK1 GRM3 GRP GRPR GSC GSTA2 GUCA2A GULP1 GYG2 H1-0 HABP2 HAPLN1 HAS2 HAVCR1 HBG1 HBG2 HCN3 HDGF HES1 HGD HGFAC HHIP HIP1 HIPK2 HMGA2 HMGCS2 HNF1A HNF1B HNF4A HOOK2 HOXA10 HOXA11 HOXB6 HOXC5 HOXD12 HP HPGD HPN HPR HPX HRC HS6ST1 HS6ST2 HSD11B2 HSD17B14 HSD17B2 HTR1E IBSP ID1 ID2 ID3 IFT70A IGDCC3 IGDCC4 IGF2BP3 IGFALS IGFBP3 IGSF11 IGSF9 IHH IL17RB INAVA INF2 INSRR IP6K3 IRX3 ISL1 ISM1 ISX ITGA3 ITGA5 ITGB6 ITGB8 ITIH1 ITIH2 ITIH4 ITLN2 ITPRID1 JADE3 JPH1 KALRN KAZALD1 KCNA5 KCNF1 KCNG1 KCNH8 KCNJ13 KCNJ16 KCNJ3 KCNK1 KCNK12 KCNK5 KCNV1 KCP KCTD14 KEL KIF12 KIF13B KIF26B KIF4A KITLG KLC4 KLF15 KLHDC7A KLHL14 KRT18 KRT19 KRT222 KRT8 KRTAP5-9 LAMB1 LBX2 LCN15 LCTL LEFTY1 LEFTY2 LGI1 LGR4 LGR5 LGSN LHFPL1 LHX1 LIPC LIPG LMNTD1 LMO3 LMO7 LMTK1 LMX1A LOX LOXL4 LPGAT1 LRIG3 LRP2 LRP5 LRRC1 LRRC2 LRRC24 LRRC3 LRRN1 LRRN4 LRRTM1 LRTM1 LSAMP LTBP1 LYNX1 LYPD6 LYPD6B LZTS2 MAB21L2 MAB21L4 MACROD1 MAGED1 MAGED2 MAGED4B MAGEH1 MAGI1 MAL2 MAML3 MAP2K6 MAPK10 MARCKS MARVELD3 MASP1 MATN3 MBNL3 MCC MCF2L MCF2L2 MCFD2 MDK MED12 MEGF10 MEIS2 MEIS3 MET MFAP2 MFSD6L MGST2 MINPP1 MLXIPL MMP10 MMP13 MOGAT3 MOK MRC2 MSI1 MST1 MSX1 MTARC1 MTTP MUC6 MUSTN1 MYEF2 MYL3 MYL4 MYL7 MYO3A MYO3B MYORG MYOZ3 MYRF NAT8 NAV2 NCAPD2 NDNF NECAB2 NECTIN1 NECTIN2 NECTIN3 NEDD4L NEK2 NGF NHERF1 NHERF4 NHSL3 NKX2-5 NKX2-8 NKX3-2 NOG NOL4L NOTCH3 NOTUM NPC1L1 NPNT NPPB NPR2 NPY NQO1 NQO2 NR0B2 NREP NRG1 NRIP2 NRP2 NRXN3 NT5DC2 NTF3 NTM NTN1 NTN4 NTRK1 NTS NTSR1 NUCKS1 NUP210 NUP62CL NXN NYNRIN OBI1 OBSL1 ODAD2 ODC1 OIT3 ONECUT2 OR10A3 OR51E1 OSBP2 OSBPL10 OSR1 OTX1 OTX2 OVOL1 OXER1 P2RY1 P3H2 P3H3 P3H4 PAEP PAH PAM PAMR1 PANK1 PAQR5 PAQR6 PAQR9 PARVA PAX1 PAX3 PAX6 PAX7 PAX9 PC PCBD1 PCBP4 PCDH10 PCDH12 PCDH7 PCDH8 PCDHA5 PCDHA8 PCDHA9 PCDHB10 PCDHB5 PCDHB6 PCDHB8 PCSK2 PCYT2 PDE11A PDE6A PDE6B PDE9A PDGFD PDX1 PDZK1 PDZRN3 PFN2 PGA3 PGAP1 PGCKA1 PGF PGRMC1 PHF21B PHLDA1 PHLDB2 PHYHD1 PIERCE1 PIK3C2G PIMREG PITX1 PITX2 PJA1 PKDCC PKHD1 PKIB PKN3 PKP2 PKP4 PLA2G12B PLCD1 PLCH1 PLCXD3 PLEKHA6 PLEKHB1 PLEKHG2 PLEKHG6 PLK2 PLPPR1 PLPPR5 PLXNA3 PLXNB1 PMEL PODXL POFUT2 POU4F3 PPARGC1A PPFIBP2 PPP1R3F PRAG1 PRAP1 PRDM16 PRDM5 PRDX6 PRELID2 PRH1 PRKAR1B PRKD1 PROC PRODH2 PROKR1 PROX1 PROZ PRRG2 PRSS1 PRSS22 PRSS33 PRSS8 PRTFDC1 PRTG PTCHD4 PTGR1 PTK6 PTMS PTPN13 PXYLP1 RAB17 RAB25 RAB38 RAD51AP1 RADIL RAP2C RASSF10 RASSF6 RASSF7 RBBP7 RBBP8NL RBP4 RGL3 RGN RHBG RHO RHOD RHOU RIPPLY3 RIT2 RND1 RNF128 RNF152 RNF208 ROR1 ROR2 RPH3AL RS1 RSPO2 RTKN RTL8A RTL8B RTL8C RXRA S100A14 S100A16 S1PR3 SACK1E SALL1 SAMD14 SATB2 SBK2 SCARF2 SCCPDH SCGN SCTR SDC4 SDK1 SEC14L2 SELENBP1 SEMA3B SEMA3D SEMA3E SEMA3F SEMA5B SEMA6D SERHL2 SERPINA1 SERPINA10 SERPINA6 SERPINC1 SERPIND1 SERPINE2 SERPINF2 SEZ6L SFRP1 SFRP5 SGIP1 SH3RF1 SH3RF2 SHANK2 SHBG SHISA2 SHISA6 SIMC1 SIX3 SKIDA1 SLC10A1 SLC12A8 SLC13A2 SLC13A3 SLC13A4 SLC13A5 SLC16A13 SLC17A2 SLC1A1 SLC1A7 SLC22A2 SLC22A3 SLC22A7 SLC22A8 SLC23A1 SLC25A18 SLC26A1 SLC27A2 SLC27A6 SLC28A2 SLC29A4 SLC2A3 SLC2A4RG SLC33A2 SLC34A3 SLC35F3 SLC35F4 SLC38A3 SLC39A14 SLC39A2 SLC39A5 SLC3A1 SLC44A3 SLC44A5 SLC46A1 SLC5A12 SLC5A2 SLC5A8 SLC5A9 SLC6A19 SLC6A4 SLC7A14 SLC7A5 SLC7A9 SLCO1C1 SLCO2A1 SLIT3 SLN SMAD6 SMARCA1 SMIM24 SMPD1 SMPX SMTNL2 SNCAIP SNX7 SOCS3 SORCS1 SORCS3 SOWAHA SOWAHB SOX10 SOX11 SOX21 SP5 SP6 SPATS2L SPHK2 SPIN2A SPIN4 SPINK1 SPMIP5 SPOCK1 SPOCK3 SPRY2 SPTBN5 SPTLC3 SPTSSB SSBP3 SSC4D SSH3 SSTR2 ST14 ST3GAL6 ST6GAL2 ST8SIA2 ST8SIA3 STARD10 STC1 STK26 SV2A SYNDIG1 SYNDIG1L SYNE4 SYT17 SYT4 SYT6 TAC4 TAFA2 TAFA4 TAL2 TAS2R14 TBC1D16 TBL1Y TBX2 TBX20 TBX3 TCEA2 TCEA3 TCEAL9 TCF7L1 TCF7L2 TEAD3 TEKT2 TENM4 TESC TF TFPI THPO THSD7B TIGD3 TLCD3A TLCD4 TLE2 TLX1 TM4SF18 TM4SF4 TM6SF2 TM7SF2 TMC4 TMEFF1 TMEM107 TMEM125 TMEM135 TMEM141 TMEM184A TMEM216 TMEM229A TMEM256 TMEM35A TMEM37 TMEM59L TMEM82 TMEM88 TMEM92 TMEM98 TMLHE TMPRSS2 TMPRSS6 TMT1B TMTC1 TNFRSF10B TNFRSF11A TNFSF11 TNFSF4 TNIK TNK1 TNNC1 TNNI1 TOX3 TP53I3 TPBG TRDN TRIM10 TRIM15 TRPA1 TRPC4 TRPM5 TRPV6 TSKU TSPAN11 TSPAN12 TTN TUBB2A TYMS UCP1 UGDH UGT3A1 UHRF1 UNC13C UNC5B UNC93A UPB1 UPK2 UPK3A USB1 USH2A USP2 USP27X VANGL1 VAT1L VCAN VEGFA VEPH1 VEZT VIL1 VIPR1 VLDLR VSTM2L VTCN1 VTN VWCE WDR86 WEE2 WFDC2 WFIKKN1 WLS WNT11 WNT16 WNT5A XPNPEP1 XPNPEP2 YAP1 ZBTB12 ZC3H12B ZC4H2 ZCCHC12 ZCCHC3 ZDHHC2 ZFPM1 ZIC2 ZIC3 ZIC5 ZKSCAN7 ZNF219 ZNF445 ZNF620 ZNF629 ZNF740 ZNF768 ZNF792
